Source: Rummagene, which extracts columns of genes from supplementary tables. Genes are given as human symbols even where the study used another organism, and not in the table's order.

Genes (8): F9, F7, F10, ATP5PF, F2, F8, F5, F3
Column: 12870_2025_Article_6465.nxml-Table_1-Unnamed_2

Paper: PMC11980124
